Paper: PMC9299843
Source: Rummagene, which extracts columns of genes from supplementary tables. Genes are given as human symbols even where the study used another organism, and not in the table's order.

Column: GCC-61-148-s001.docx-2-Genes_1
Caption: lowest mean MP index, followed by HER2, luminal B, and luminal A subtypes (Table **S1**)  Figure S1. Histogram demonstrating the number of samples per BP subtype of (A) the whole dataset, (B) the discovery dataset, and (C) the test dataset. MammaPrint and BluePrint subtypes are defines by color coding as follows, red= Basal‐type, yellow= HER2‐type, green=Luminal A‐type, blue=Luminal B‐type Figure S2. Plot demonstrating power and effect size in the test dataset of the differentially expressed genes found in the discovery dataset. BluePrint subtypes are defined by color coding as follows, red= Basal‐type, yellow= HER2‐type, green=Luminal A‐type, blue=Luminal B‐type Figure S3. Boxplots of immune cell abundance of the BP HER2‐type UH/HR comparison in the discovery (left) and test (right) dataset. MammaPrint (MP) subtypes are defined by HR= High risk and UH= Ultra High risk, color coding as follows, orange=HR and pink=UH; On the right of the boxes: ns = adjusted p‐value > 0.05, ** = adjusted p‐value between 0.01 and 0.05, *** = adjusted p‐value between 0.001 and 0.01 and **** = adjusted p‐value < 0.001. Figure S4. Plot demonstrating power and effect size in the HER2‐type test dataset of the significantly different cell type abundances of HER2 UH versus HER2 HR found in the discovery dataset. Each dot represents one cell type. Table S1. Table of mean MP indices per MP and BP subgroup of the whole data set from which the discovery data set was selected, the discovery data set and the test data set. Between brackets are the minimum and maximum indices. Table S2. Table of Hallmarks of Cancer and the relating MammaPrint and BluePrint signature genes. Table S3. Table of 48 unique genes, adjusted p‐values and log2 fold changes in the discovery and test sets that were significantly differentially expressed between LR and UL in the discovery dataset. Table S4. Table of 73 unique genes, adjusted p‐values and log2 fold changes in the discovery and test sets that were significantly differentially expressed between between UH and HR in the discovery set among Luminal B, HER2 and Basal BP subtype  Click here for additional data file
Genes (21): RPL3, LTF, SLC4A4, LYPD6, PGR, PHYHD1, NRIP3, ZNF385B, PIP, KIF5C, UGT2B7, VTCN1, MELK, SCGB1D2, SCGB2A2, PCYT1B, S100P, TNNT1, RRP7A, LAMP5, STK32B

Column: GCC-61-148-s001.docx-3-Genes
Genes (60): HES6, RFWD3, UBE2C, H2BC15, FOSB, SCUBE2, CDT1, UBE2T, CCL18, SINHCAF, FOS, MELK, HPRT1, RAB1A, HMGB2, NDC80, ZNF695, CIT, CDKN2D, CDCA5, PCLAF, ORC6, PARPBP, CTPS1, AURKB, CBX2, JPT1, HMGB3, IQGAP3, KLHDC7B, KIF4A, H2AC17, CCNA2, EPCAM, TRIP13, H2AZ1, KIF14, CXCL11, KPNA2, H1-5, NCAPG2, CDK1, MKI67, ZWINT, UHRF1, CEP55, E2F2, ADAM33, KIF11, TRIM4, PIF1, KIF20A, PIMREG, RACGAP1, LRP8, NUSAP1, CCNE2, CDC6, BIRC5, DCAF13
